Paper: PMC11735259
Gene lists read by software from the paper's tables and supplementary files (Rummagene). Names were converted to human gene symbols, whatever the organism studied; row order is not kept.

Column: fphar-15-1380335.nxml-TABLE_3-Targets
Genes (10): HSP90AA1, BCL2, JUN, GAPDH, TNF, STAT3, EGFR, IL6, SRC, AKT1

Column: Table2.XLSX-Sheet1-Table_S2_core_targets
Genes (103): MTOR, DRD2, MMP9, FGF2, BCL2, MAPK8, CASP1, OPRM1, CREBBP, ABL1, PPARA, REN, ACE, CYP1A2, MCL1, NFKBIA, ITGB1, CASP8, MPO, BRAF, NFE2L2, RXRA, ABCB1, CYP2C9, MAOB, TERT, SIRT1, SNCA, ESR2, CDK1, CYP3A4, AURKA, AR, HDAC1, TLR4, HSP90AA1, XDH, MAPK1, AKT1, RELA, EP300, PARP1, VCP, CYP19A1, G6PD, HSPA5, PTGS2, NR3C1, CASP9, ADRB2, LDHA, PTK2B, GRB2, CDK4, TNF, FYN, PTPRC, PRKCA, STAT3, GSR, PPARG, PRKACA, HSP90AB1, CDK2, CTSS, JAK2, ABCG2, PTPN11, F2, CASP3, CCNA2, ESR1, CALM1, NTRK2, APP, BCL2L1, GAPDH, MAOA, LGALS3, MDM2, JUN, IL2, MAPK3, MAPK14, IL6, ERBB2, KDR, COMT, GRIN2B, PTGS1, CDC42, CCND1, AGTR1, FASN, NTRK1, HIF1A, EZH2, CTSB, EGFR, GSK3B, PDGFRB, HMGCR, SRC
